Paper: PMC2275099
Gene lists read by software from the paper's tables and supplementary files (Rummagene). Names were converted to human gene symbols, whatever the organism studied; row order is not kept.

Column: gkm1131.nxml--Gene_name
Caption: altered expression of other known HNF1α target genes. As Figure 6A and B, and **Table 2**  Analysis of the mRNA level of gene by real-time PCRHMGB1AFPALBPEPCKA1ATFGAPAHGLUT2LPKIGFBP1APOC3
Genes (10): AFP ALB APOC3 FGA HMGB1 IGFBP1 PAH PCK2 SERPINA1 SLC2A2
